Source: Rummagene, which extracts columns of genes from supplementary tables. Genes are given as human symbols even where the study used another organism, and not in the table's order.

Genes (31): ABCG1 ACTR3B APBA2 APOBEC1 ARSJ ATP5F1C CCDC146 CD200 CPNE4 CXCL16 ENC1 F2RL1 FAM78B FLNA GABBR1 GPR3 GRID2 H1-3 HCLS1 IL20RB MACF1 METTL27 MICU1 NABP1 PCDHGB7 SF3B4 SSBP2 ST6GALNAC5 TINAGL1 TKT VWA3B
Column: ncomms11173-s3.xlsx-Suppl_Table2_customGeneSets_gmt-Unnamed_52
Caption: Supplementary Data 2Brain disorders gene sets and genes. Differentially expressed gene lists were mined from the indicated publication or PubMed identifier (PMID)

Genes (34): ADAMTS18 APOC1 CCDC68 CCNE2 CDC42EP4 CHMP1A CSF1 CSRNP3 EMB FN1 GPR45 HK2 HSD17B1 HSPA12A ICA1L IPO11 JMJD6 MAB21L2 MIDN PELP1 PLA2G5 PLEKHG2 PLXNA4 PPFIA1 PRRT2 PTPRN2 RGS14 RTKN RTRAF S100A13 SFSWAP SOD1 SPHKAP VXN
Column: ncomms11173-s3.xlsx-Suppl_Table2_customGeneSets_gmt-Unnamed_53
Caption: Supplementary Data 2Brain disorders gene sets and genes. Differentially expressed gene lists were mined from the indicated publication or PubMed identifier (PMID)

Genes (32): ALOX12B APOC4 CCDC7 CSPG4 DGKA DGKD ENO3 FBXW7 FOS FUS GALNT17 HLA-A HYAL2 IFITM2 IL17D MEGF10 MYO5B NLRP3 NT5DC1 OLFM1 OPCML PCDHB11 PITPNA PKDCC PLTP RASGRP1 RCE1 SLC16A11 SLC25A39 TAP1 TFPI2 TMEM79
Column: ncomms11173-s3.xlsx-Suppl_Table2_customGeneSets_gmt-Unnamed_54
Caption: Supplementary Data 2Brain disorders gene sets and genes. Differentially expressed gene lists were mined from the indicated publication or PubMed identifier (PMID)

Genes (32): APOL2 CCN2 CNTN2 CNTN4 COBL DCUN1D4 EIF3L FAM131A GADD45A GALM GM2A HEYL HLA-B IFITM2 KLHDC3 KLHL3 MARCKS MBD4 MTF1 NELL1 NFXL1 NPY5R OR1J2 PAK3 RSAD2 RUVBL1 SORL1 TLL1 TSPAN4 VAT1 ZNF704 ZSCAN9
Column: ncomms11173-s3.xlsx-Suppl_Table2_customGeneSets_gmt-Unnamed_55
Caption: Supplementary Data 2Brain disorders gene sets and genes. Differentially expressed gene lists were mined from the indicated publication or PubMed identifier (PMID)

Genes (31): ADCK2 ALDH7A1 APP AXL CDH23 CFAP263 CPSF3 DCTN3 DYNC1I1 ERBB4 EXPH5 FCRL2 FSTL3 GADD45B GPR162 GZMA HLA-C HSPB1 HTR2A IFITM1 NEFM OPRK1 PCDHB5 PIP4K2C PRR18 PTPRT RAB10 S100A9 SLC25A29 SRPX2 TCERG1
Column: ncomms11173-s3.xlsx-Suppl_Table2_customGeneSets_gmt-Unnamed_56
Caption: Supplementary Data 2Brain disorders gene sets and genes. Differentially expressed gene lists were mined from the indicated publication or PubMed identifier (PMID)

Genes (32): ADAM19 ANGPTL4 APTX BCL9L CACNA2D2 CCNG1 CDK2AP2 CIP2A COXFA4L2 DCC DNM1 FAU GBP1 HAPLN1 HLA-DMA KCNJ14 KSR1 LGALS1 MORF4L2 MRPS2 NEFL OSBPL1A OXR1 POGK PTPRO RASL11A RELN RIPPLY2 SPMIP4 TAS2R60 TONSL UQCC5
Column: ncomms11173-s3.xlsx-Suppl_Table2_customGeneSets_gmt-Unnamed_57
Caption: Supplementary Data 2Brain disorders gene sets and genes. Differentially expressed gene lists were mined from the indicated publication or PubMed identifier (PMID)

Genes (31): ANXA2 AQP1 CD63 CERS6 CHCHD10 CXXC1 DSP FAT1 GABRD GDAP1L1 GEM GGT5 HLA-DMB IL23A KIF4A LGI4 MID2 NRXN1 NSF PADI1 PAK4 PYCR1 RAB20 RTN4RL1 SLC4A4 SPAG6 SST TNC TPPP2 TTR UTP6
Column: ncomms11173-s3.xlsx-Suppl_Table2_customGeneSets_gmt-Unnamed_58
Caption: Supplementary Data 2Brain disorders gene sets and genes. Differentially expressed gene lists were mined from the indicated publication or PubMed identifier (PMID)

Genes (34): ACOT7 ACVRL1 ADAMTSL3 ALAD ALG6 APOC3 AQP6 CACNA2D1 CCDC81 CSNK1D DDAH1 DRD1 ERICH3 ERN2 EXOG GGT5 GJA4 HEBP2 HLA-DPA1 HTRA4 IFIT2 KREMEN1 LAMP5 LCK LRRC49 MTHFD2 OAZ3 POP4 RRM2 SEC14L1 SEMA3A YBX1 YJU2B ZNF233
Column: ncomms11173-s3.xlsx-Suppl_Table2_customGeneSets_gmt-Unnamed_59
Caption: Supplementary Data 2Brain disorders gene sets and genes. Differentially expressed gene lists were mined from the indicated publication or PubMed identifier (PMID)

Genes (31): ARF6 C1orf74 CAMLG CD93 CDH8 CMPK2 COL9A3 CRABP1 DCAF12L1 DNAJC4 EMC1 F2R GNB1 GNB5 HILPDA HLA-DPB1 IFITM3 IGFBP3 MT-ND1 MYBL1 PCBP1 PTPRT PTRHD1 RBBP9 RRAGC SCD TBC1D14 TRIM67 TYRO3 WIPF3 ZMIZ1
Column: ncomms11173-s3.xlsx-Suppl_Table2_customGeneSets_gmt-Unnamed_60
Caption: Supplementary Data 2Brain disorders gene sets and genes. Differentially expressed gene lists were mined from the indicated publication or PubMed identifier (PMID)

Genes (31): ANXA2 APEH ARFGAP1 ATP6V1C1 BTBD9 C1QL1 FZD9 GADD45B GAS7 GLS GRB7 HADH HLA-DRA HSPA1A IL18BP IMPDH1 LAPTM4A MCTP1 MLX MTFR1 NYNRIN PITPNM2 PLEKHA2 RAC1 RORA SNIP1 SNX7 SV2B SVBP TAGLN2 TRMT2B
Column: ncomms11173-s3.xlsx-Suppl_Table2_customGeneSets_gmt-Unnamed_61
Caption: Supplementary Data 2Brain disorders gene sets and genes. Differentially expressed gene lists were mined from the indicated publication or PubMed identifier (PMID)

Genes (30): ACOT6 ALDH4A1 ARG2 CILK1 COPS5 EPB41L4A GAP43 GPC2 HLA-DRB1 HSPA1B HTR2C IGF1R JPH1 KLHDC10 KNDC1 LTBP3 MARK2 MT-ND5 MYH8 NME6 NUP85 NYNRIN PHKG1 RAB37 RUNX1 SIRAL1 SYT17 TERF2IP TMEM196 TNFAIP3
Column: ncomms11173-s3.xlsx-Suppl_Table2_customGeneSets_gmt-Unnamed_62
Caption: Supplementary Data 2Brain disorders gene sets and genes. Differentially expressed gene lists were mined from the indicated publication or PubMed identifier (PMID)

Genes (33): AGBL2 ALOX12 ARHGAP1 ARL6IP5 CBX4 CDK13 CHD5 COL27A1 CSMD2 DHX33 DNM1 EMX2 GBP2 GSR HLA-E HMGA1 HSPB1 IKBKE KCNA1 LMO3 MON1B MT2A PCDHB1 PKN3 PLAUR PLCE1 PRKG1 PSD2 STOML2 SYT16 TPO TRHDE USP5
Column: ncomms11173-s3.xlsx-Suppl_Table2_customGeneSets_gmt-Unnamed_63
Caption: Supplementary Data 2Brain disorders gene sets and genes. Differentially expressed gene lists were mined from the indicated publication or PubMed identifier (PMID)

Genes (31): ANO3 ANTXR1 AQP4 ARHGAP6 ESD FDXR FRZB GAB2 HLA-F ICAM1 LMNA LYST MC3R MT-ND2 MTBP MYOCD OXTR PCGF6 PHF21A PPP2R2C PTGER3 RAB3C RBFOX3 RBM18 RIMS3 SERGEF SLC26A8 SLC45A3 STEAP2 TUBB4B VKORC1
Column: ncomms11173-s3.xlsx-Suppl_Table2_customGeneSets_gmt-Unnamed_64
Caption: Supplementary Data 2Brain disorders gene sets and genes. Differentially expressed gene lists were mined from the indicated publication or PubMed identifier (PMID)

Genes (32): ACTR5 ADAMTS6 ARHGEF10 CAMK2B CHD5 COL10A1 DAAM2 ENDOG GBP3 HLA-G HTR1A ICAM2 IFI6 IGSF1 KLHL4 MAP2K7 MTSS1 PI4K2A PLPP4 PRR14 SAP30L SCML4 SLC25A41 SMAP2 SSC5D SSTR4 STEAP2 THBS1 TPRKB YPEL1 YWHAQ ZFYVE27
Column: ncomms11173-s3.xlsx-Suppl_Table2_customGeneSets_gmt-Unnamed_65
Caption: Supplementary Data 2Brain disorders gene sets and genes. Differentially expressed gene lists were mined from the indicated publication or PubMed identifier (PMID)

Genes (31): ARHGEF15 ASMTL CERK CFAP65 CHST2 CKS2 CLVS1 COX6A1 COX7C DLGAP1 EDNRA GSTM1 HELZ HMOX1 ID1 MMP8 NHERF1 NPAS4 NR1H3 PDIK1L PENK PROKR2 RAB32 RCAN2 SLC6A12 TMPRSS3 TRIM28 VAMP1 WDR17 WDR3 ZNF175
Column: ncomms11173-s3.xlsx-Suppl_Table2_customGeneSets_gmt-Unnamed_66
Caption: Supplementary Data 2Brain disorders gene sets and genes. Differentially expressed gene lists were mined from the indicated publication or PubMed identifier (PMID)

Genes (34): ABHD18 ACTMAP ARHGEF16 ATAD2B ATP6V1D BICC1 C2orf80 CFAP43 CFLAR COL4A2 COL6A2 ELMOD1 FABP5 GABRA5 GABRB1 GNS ID3 IFI30 KCNIP3 LPCAT4 MAF MTCL2 NXNL1 PDGFRA PHYKPL PRAM1 RGS4 S100A11 SELP SLITRK5 SNX25 TAF7L TUBB6 WRAP73
Column: ncomms11173-s3.xlsx-Suppl_Table2_customGeneSets_gmt-Unnamed_67
Caption: Supplementary Data 2Brain disorders gene sets and genes. Differentially expressed gene lists were mined from the indicated publication or PubMed identifier (PMID)

Genes (33): ANKRD34C ARIH2 CA9 CASP1 CCN1 CD74 EIF3G ERC2 FABP7 FGR FNDC4 HELZ IFI16 IGFBP5 INPP5D LEPROT LPL MAPK13 MS4A1 PCBP1 PCSK1 PNPLA2 RASIP1 RBBP8 RERG SEMA3A SSC5D STMN2 SV2B TAMALIN TREML2 WAPL YBX3
Column: ncomms11173-s3.xlsx-Suppl_Table2_customGeneSets_gmt-Unnamed_68
Caption: Supplementary Data 2Brain disorders gene sets and genes. Differentially expressed gene lists were mined from the indicated publication or PubMed identifier (PMID)

Genes (30): ABHD14B ARPC1B BIVM CACNA1B CTPS2 DCC EGR4 ERBB4 FGFBP2 FSCN1 HELZ2 IFITM1 IRF8 LEAP2 LSAMP LUZP2 MRPL48 MYH9 NAGK NR4A1 OSGIN2 PCDH7 PIN1 SALL1 SMPD2 TDRD5 VAMP3 XAF1 ZC2HC1A ZNF606
Column: ncomms11173-s3.xlsx-Suppl_Table2_customGeneSets_gmt-Unnamed_69
Caption: Supplementary Data 2Brain disorders gene sets and genes. Differentially expressed gene lists were mined from the indicated publication or PubMed identifier (PMID)

Genes (32): ASAH1 ATL1 ATP6V0E2 BHLHE40 CD40 CDC45 CYBB DDIT4L FUNDC2 GGA3 IFITM2 ITGB2 KCNB1 KCNC2 KCNMA1 LSM14A NGFR NRGN PCDHB8 PRKAB1 PRKCSH RCBTB2 RGS14 RXFP1 SARAF SGMS2 SHISA5 STX11 TMPRSS7 TRIM47 WDR6 ZNF428
Column: ncomms11173-s3.xlsx-Suppl_Table2_customGeneSets_gmt-Unnamed_70
Caption: Supplementary Data 2Brain disorders gene sets and genes. Differentially expressed gene lists were mined from the indicated publication or PubMed identifier (PMID)

Genes (32): ACOX1 ARHGDIG ASB1 CCDC71 CDH12 CERT1 CNTNAP5 COXFA4L2 CREB5 CSPG5 CTDSP2 CUX1 DZIP1 FGF17 HAL IFITM3 IL1R1 ISG20 KCNMA1 LAIR1 LRRC4C MGAT1 NDUFA1 PLEKHO1 PNCK SERPINH1 SRGAP2 SRXN1 STAT4 TTC9 ZBED2 ZNF135
Column: ncomms11173-s3.xlsx-Suppl_Table2_customGeneSets_gmt-Unnamed_71
Caption: Supplementary Data 2Brain disorders gene sets and genes. Differentially expressed gene lists were mined from the indicated publication or PubMed identifier (PMID)

Genes (32): AATF ACRV1 ADAMTS1 ARMC6 ASCL1 CDH24 DPY19L3 FBLIM1 GNG5 HMOX1 IGFBP4 IL15RA IL5RA ISOC1 JAG1 L1CAM LAP3 NUAK2 NUDT11 PTPN4 RAB6B RBM5 RELN SIK3 SLC39A12 SRSF5 ST8SIA5 TAF8 TRMT61B ZC3H11D ZNF395 ZNF442
Column: ncomms11173-s3.xlsx-Suppl_Table2_customGeneSets_gmt-Unnamed_72
Caption: Supplementary Data 2Brain disorders gene sets and genes. Differentially expressed gene lists were mined from the indicated publication or PubMed identifier (PMID)

Genes (33): AKR7L ANKMY2 ANXA5 ATAD2B ATF5 BATF2 BCL11B CACNA2D1 CIMIP2B COQ8A CYP1B1 DAXX DGKI DOK6 FERMT2 GNAS GSPT2 HMGCS1 IFI44 IL1R1 LAPTM5 MPZL2 NEDD4 NTM NXPH1 PPARGC1A PPCS SLC16A3 SMAD9 SNRPG SSX2IP SYNE2 TLE1
Column: ncomms11173-s3.xlsx-Suppl_Table2_customGeneSets_gmt-Unnamed_73
Caption: Supplementary Data 2Brain disorders gene sets and genes. Differentially expressed gene lists were mined from the indicated publication or PubMed identifier (PMID)

Genes (31): ACSL5 ATP10D C6orf141 CHRM2 CLSTN2 COCH DACT1 EPHA6 ETV5 FCGR2A GFM1 IL33R KLF7 LCP1 LYLDT1 NDUFA8 PCGF5 PDK1 PITPNM2 RAC3 RBFOX1 RELL2 RIMS3 SEMA7A SH3BGRL SLC16A3 SLC44A2 SSH1 TNIP1 TRAFD1 ZDHHC14
Column: ncomms11173-s3.xlsx-Suppl_Table2_customGeneSets_gmt-Unnamed_74
Caption: Supplementary Data 2Brain disorders gene sets and genes. Differentially expressed gene lists were mined from the indicated publication or PubMed identifier (PMID)

Genes (32): ASAP1 ATP6V1D COL18A1 CRISPLD1 CRYL1 DHRS9 FSD1L GLS2 GPR63 GRM2 HPS6 IGFBP4 ITPR3 LHFPL2 LTBP2 NAPB NLGN1 NNMT PARVA PDLIM4 POFUT3 RGS20 RHBDF2 RUNX3 SCAPER SLITRK2 ST3GAL5 TEX261 TLE2 TPPP2 UQCRH XPC
Column: ncomms11173-s3.xlsx-Suppl_Table2_customGeneSets_gmt-Unnamed_75
Caption: Supplementary Data 2Brain disorders gene sets and genes. Differentially expressed gene lists were mined from the indicated publication or PubMed identifier (PMID)

Genes (32): ABTB2 AGGF1 APOL6 ATP7A C1QTNF1 CAPG CASP8AP2 CGREF1 CLCA1 CNR1 CSE1L CYB561 GABRB3 HIVEP1 HSPA1A IFIT1 IGSF8 JUNB MMP19 MT1M NADSYN1 NFIX OLFM1 PCDH9 PDK4 PHOSPHO1 PRPF38A PRRG3 PTH1R SELENOP SH3GL3 SLC39A10
Column: ncomms11173-s3.xlsx-Suppl_Table2_customGeneSets_gmt-Unnamed_76
Caption: Supplementary Data 2Brain disorders gene sets and genes. Differentially expressed gene lists were mined from the indicated publication or PubMed identifier (PMID)

Genes (32): ADAM8 AK7 ANKRD30B ANPEP ATP8B1 CLIP1 CXADR DHRS11 DNAJC8 EVL GARNL3 GBP2 GNG4 H2AX IDH2 KCNAB2 KCNU1 KLF4 KLHL13 LIMD1 LST1 NDUFS5 NELL2 P2RX2 PCDHB4 PIGC PPP1R1A RAB8A RHEBL1 SPIRE1 UBE2O ZNF583
Column: ncomms11173-s3.xlsx-Suppl_Table2_customGeneSets_gmt-Unnamed_77
Caption: Supplementary Data 2Brain disorders gene sets and genes. Differentially expressed gene lists were mined from the indicated publication or PubMed identifier (PMID)

Genes (31): AFF3 AVPR1A C2orf80 CAPG DDX23 DYNLL1 FAM3C FOSB GFM2 GPNMB GPR62 GPR63 HBB HPCA IFIH1 INTS15 ITPR1 KIF17 LGALS3 LRP8 LY86 MARCHF11 NEFM NFIA PSMB3 PSMB8 RASGRP1 SFMBT2 SOCS6 XPNPEP3 ZCCHC12
Column: ncomms11173-s3.xlsx-Suppl_Table2_customGeneSets_gmt-Unnamed_78
Caption: Supplementary Data 2Brain disorders gene sets and genes. Differentially expressed gene lists were mined from the indicated publication or PubMed identifier (PMID)

Genes (28): ABHD4 ADCY8 ARHGAP26 ARHGDIA AZGP1 BEX4 C9orf85 CAMK2B CD300A CNKSR2 FTCD GBP7 LY96 MAST3 MRPL15 NID2 NPAS4 PHLPP1 PRELID3A RALBP1 RBM3 SLC1A6 SYNJ1 TAP1 TK2 TMEM254 UBL7 UBQLN1
Column: ncomms11173-s3.xlsx-Suppl_Table2_customGeneSets_gmt-Unnamed_79
Caption: Supplementary Data 2Brain disorders gene sets and genes. Differentially expressed gene lists were mined from the indicated publication or PubMed identifier (PMID)

Genes (34): ABCC8 ADCYAP1 ANKRD45 B4GALT2 BAG3 C2orf80 CACNA2D1 CAMK2B CASP12 DDX50 EGR4 GBE1 HELLS HTR4 IFITM3 IQGAP1 LRRC32 LYN MEX3D MTCH1 NXPH1 P2RY12 P2RY2 PIP5K1A POU6F2 SKAP2 SLC24A3 SLC27A6 SMAD2 STON2 TGFA TMBIM6 TTC39C UNC13A
Column: ncomms11173-s3.xlsx-Suppl_Table2_customGeneSets_gmt-Unnamed_80
Caption: Supplementary Data 2Brain disorders gene sets and genes. Differentially expressed gene lists were mined from the indicated publication or PubMed identifier (PMID)

Genes (31): ABCC2 ADGRL3 ANXA5 BACH2 C1QTNF4 CD34 CENPT CKS2 CRYL1 FGF13 FHL1 GPS2 HEATR9 IGF2R KIF3A LYVE1 MAFF MAMDC2 MAU2 NR3C1 NXN PCBP4 PLPP2 PON3 RAB9A RAPGEFL1 RNF34 SLC6A15 SLC7A11 SPINK8 TGFBR3
Column: ncomms11173-s3.xlsx-Suppl_Table2_customGeneSets_gmt-Unnamed_81
Caption: Supplementary Data 2Brain disorders gene sets and genes. Differentially expressed gene lists were mined from the indicated publication or PubMed identifier (PMID)

Genes (31): ACAA2 ACHE ACOX2 B3GNT2 BAD CBLN1 CEP44 COL4A1 CSRNP3 FBXO32 FKBP14 GABRG1 GLP2R ITPK1 KCNQ5 LIPA MAN2B1 MIER3 NEURL4 NPNT NR4A3 P2RY6 POLR2G RAB6B RNF17 SERPINE1 SLC9A5 SLIT1 SRSF7 STK24 TMC7
Column: ncomms11173-s3.xlsx-Suppl_Table2_customGeneSets_gmt-Unnamed_82
Caption: Supplementary Data 2Brain disorders gene sets and genes. Differentially expressed gene lists were mined from the indicated publication or PubMed identifier (PMID)

Genes (32): ANKRD13A BAG1 BAHCC1 C14orf93 CAND2 CD74 CELF4 CIRBP CMTM3 CSTB DDC DPP10 EPHB2 FBXL15 FRRS1L GBP2 HMG20B IGFBP4 JCHAIN LAYN MCL1 MFSD1 MLLT11 NFYA OSTF1 RAB31 SLC16A12 SOCS3 TGIF1 UCKL1 ZMYM2 ZSCAN2
Column: ncomms11173-s3.xlsx-Suppl_Table2_customGeneSets_gmt-Unnamed_83
Caption: Supplementary Data 2Brain disorders gene sets and genes. Differentially expressed gene lists were mined from the indicated publication or PubMed identifier (PMID)

Genes (32): ARHGAP17 ARL17B ATP12A BAIAP3 BEX4 CAMKK1 CXCL9 CYB5R1 DLD FTL FZD5 GALNTL6 GPR22 GPR6 HEXD LPXN MED18 MGP MNDA NDFIP1 OSER1 PLD3 PPT2 RAB3IP RHOV RTN2 SLC5A9 SMAD4 SNCB UQCRC2 ZFAND5 ZNF583
Column: ncomms11173-s3.xlsx-Suppl_Table2_customGeneSets_gmt-Unnamed_84
Caption: Supplementary Data 2Brain disorders gene sets and genes. Differentially expressed gene lists were mined from the indicated publication or PubMed identifier (PMID)

Genes (34): ALCAM ANAPC5 ASNS BANP C2orf80 CALB2 CCDC28B CCNG1 CYP24A1 DYNC1I1 EFNA3 EFNB2 EIF2S1 FHIP2A GHRL HES5 HMOX2 IQSEC1 KLHL1 MS4A4A MTHFD2 NUFIP1 ONECUT2 PHB1 PLCB1 PTPRM RPL13 S100A10 SMAD6 SNRK SNX5 SOCS1 UBALD2 VWC2
Column: ncomms11173-s3.xlsx-Suppl_Table2_customGeneSets_gmt-Unnamed_85
Caption: Supplementary Data 2Brain disorders gene sets and genes. Differentially expressed gene lists were mined from the indicated publication or PubMed identifier (PMID)

Genes (30): AKAP9 ALOX12B BATF2 BAZ1A CCNYL1 CD52 CIMAP2 CPE CRYBA4 EMP1 GCC1 GSN HS6ST2 KCNE4 MDGA1 MLN MRPS2 MS4A6A MTBP MYH11 NDRG3 NLRC3 NXPH3 PCBD1 PDE1A SLC16A3 SLC36A1 SNTG1 WWOX ZNF32
Column: ncomms11173-s3.xlsx-Suppl_Table2_customGeneSets_gmt-Unnamed_86
Caption: Supplementary Data 2Brain disorders gene sets and genes. Differentially expressed gene lists were mined from the indicated publication or PubMed identifier (PMID)

Genes (31): ADCYAP1 ANXA2 BAZ2A BHLHE40 CHI3L1 ECHDC2 EHD1 EPHB1 FBXL15 FGF14 GRM5 GRP MAU2 MDH2 MYO1F NFE2L2 NFIL3 NUMB OR13C8 PHACTR4 PRF1 RFX3 SGMS1 SLC12A4 SLC25A28 SOX6 SST TECTA TMEM258 TXNRD1 UCMA
Column: ncomms11173-s3.xlsx-Suppl_Table2_customGeneSets_gmt-Unnamed_87
Caption: Supplementary Data 2Brain disorders gene sets and genes. Differentially expressed gene lists were mined from the indicated publication or PubMed identifier (PMID)

Genes (30): ASPRV1 BAZ2B CD63 CFAP206 CHCHD7 EEF2 ENTPD6 EPS8 FRY GDE1 GREM1 IGFBP2 ITGA5 LPP MDK NMI NTSR1 NUDCD3 PACRGL PCDHB5 PHF2 PHF21B PPFIA1 PRRT1 PRSS16 PTTG1IP PWWP2B SETDB1 SLC7A4 SOSTDC1
Column: ncomms11173-s3.xlsx-Suppl_Table2_customGeneSets_gmt-Unnamed_88
Caption: Supplementary Data 2Brain disorders gene sets and genes. Differentially expressed gene lists were mined from the indicated publication or PubMed identifier (PMID)

Genes (32): ADGRA1 BCAN C1QC CCDC50 CHRFAM7A EHD4 EPCAM EXOC2 FBXO36 GRM2 GRM8 HS3ST5 LMNA MRPS30 NFYA NPTX1 OLFML3 PACSIN2 PDLIM1 PLIN2 PRG4 SH3BGR SLC9A4 SRP14 STX1A TAB2 TGM2 TRIM21 TSPAN15 UBE3B ZC2HC1A ZNF233
Column: ncomms11173-s3.xlsx-Suppl_Table2_customGeneSets_gmt-Unnamed_89
Caption: Supplementary Data 2Brain disorders gene sets and genes. Differentially expressed gene lists were mined from the indicated publication or PubMed identifier (PMID)

Genes (31): ALDH3A2 AUP1 BCAT2 CASP6 CHRNA4 CPXM1 CRTAC1 DIRAS1 F3 FDFT1 FGFR1OP2 GSK3B HTR1F IL2RG KDM8 LGR5 LYNX1 NPSR1 NR4A1 OLR1 PARP4 PECAM1 PRDM1 PRDM11 RBFOX1 SAMD9L SKOR1 SPEN ST6GALNAC5 TPD52 TTPA
Column: ncomms11173-s3.xlsx-Suppl_Table2_customGeneSets_gmt-Unnamed_90
Caption: Supplementary Data 2Brain disorders gene sets and genes. Differentially expressed gene lists were mined from the indicated publication or PubMed identifier (PMID)

Genes (33): APOL1 ARAF AVP BAG3 BCL2 BEX5 CD24 CNTN6 DNAJC5B DUSP4 GNAI2 HPCAL4 LPAR6 MBOAT1 MCOLN1 MXD1 MYO1E NGB NOL10 NTS PABPC1L2A PFKFB3 PTPRD RECK RIF1 SLBP SLC39A3 STC2 TACC1 TEAD2 UBE2L3 VCL ZNF732
Column: ncomms11173-s3.xlsx-Suppl_Table2_customGeneSets_gmt-Unnamed_91
Caption: Supplementary Data 2Brain disorders gene sets and genes. Differentially expressed gene lists were mined from the indicated publication or PubMed identifier (PMID)

Genes (31): AK3 BAIAP2 BCL6 CACNB3 CD109 CEP85L CHRDL1 CLOCK DHRS3 DNAAF10 DYDC2 ELAVL2 ELP2 GPD1 GRK5 KCNQ2 KLHL33 LIFR MDGA2 MTFP1 MYL3 NPAS1 OLFM2 PABPC1L2A PFN1 PLA1A PON3 RASGRF1 SLC52A3 SYVN1 TMEM131L
Column: ncomms11173-s3.xlsx-Suppl_Table2_customGeneSets_gmt-Unnamed_92
Caption: Supplementary Data 2Brain disorders gene sets and genes. Differentially expressed gene lists were mined from the indicated publication or PubMed identifier (PMID)

Genes (31): BAIAP2 BCL11A BCL7A BLVRB CAMK2N2 CLDN12 CNN3 CSMD3 DAB2 DUSP18 GJA4 GNG3 HIVEP1 HNRNPUL2 MAGEH1 MAPRE1 NFKBIE NLRP2 PDE1B PIERCE2 PLAC8 PLN PPFIA2 PTPN22 SCAF11 SFTPD SLC26A9 SMAD3 SUMO3 SWSAP1 TENM4
Column: ncomms11173-s3.xlsx-Suppl_Table2_customGeneSets_gmt-Unnamed_93
Caption: Supplementary Data 2Brain disorders gene sets and genes. Differentially expressed gene lists were mined from the indicated publication or PubMed identifier (PMID)

Genes (29): ARHGDIG BFAR CDT1 CGAS CLCN6 CPT2 CYP4X1 EFNB2 ELAVL2 EXT1 FBXO32 GALR1 GPR37L1 HBQ1 HIP1R HPS6 IRF1 MAVS NGRN NLGN1 ORAI2 PLP2 PRDX4 SHOC1 SLC25A40 SLC2A3 SLC4A1AP SLIT1 TRPM6
Column: ncomms11173-s3.xlsx-Suppl_Table2_customGeneSets_gmt-Unnamed_94
Caption: Supplementary Data 2Brain disorders gene sets and genes. Differentially expressed gene lists were mined from the indicated publication or PubMed identifier (PMID)

Genes (34): ACTR3B APMAP BGLAP CAPSL CCDC126 CHRNB4 CSRNP2 CST7 DDAH2 ENO1 FXYD5 GABRB1 GABRG2 HES5 HPCAL4 ILF2 INTS11 LRTOMT MORC2 NME6 NMI NPTX1 NR4A2 NUDT11 ORAI2 PLSCR1 PRB2 PRR18 PTGS1 RRAS SLC25A22 STAT2 SWT1 THADA
Column: ncomms11173-s3.xlsx-Suppl_Table2_customGeneSets_gmt-Unnamed_95
Caption: Supplementary Data 2Brain disorders gene sets and genes. Differentially expressed gene lists were mined from the indicated publication or PubMed identifier (PMID)

Genes (33): AKAP6 ATP13A4 ATRN BGN C1S CFAP300 CIDEA CLIC4 CSRNP1 DNAH3 DNTTIP2 ELOC GDI1 IFITM1 ITPR1 LRRC45 NTS OSTM1 P2RX3 PARM1 PODXL PRKCA PRKCD PTPRC S100A1 S1PR1 SST STAMBP TM6SF2 TSNARE1 VSX1 ZNF480 ZNF511
Column: ncomms11173-s3.xlsx-Suppl_Table2_customGeneSets_gmt-Unnamed_96
Caption: Supplementary Data 2Brain disorders gene sets and genes. Differentially expressed gene lists were mined from the indicated publication or PubMed identifier (PMID)

Genes (31): ADD3 APOL3 ARRDC5 ATP5PB BCL11A BHMT2 COG2 EPHA6 FGF9 GPR153 IFITM2 KLHL1 LRTM3 MAGEH1 NAA40 NOP53 NUP88 OR13A1 PCYT1B PLAU RAC2 RBPMS RIPK2 SCN9A SLC2A4 SORCS1 SPA17 ST3GAL4 ST8SIA1 TP53RK XIAP
Column: ncomms11173-s3.xlsx-Suppl_Table2_customGeneSets_gmt-Unnamed_97
Caption: Supplementary Data 2Brain disorders gene sets and genes. Differentially expressed gene lists were mined from the indicated publication or PubMed identifier (PMID)

Genes (30): ANTXR2 BCL3 BIN1 CLIC1 COL1A1 CUL7 DLGAP1 ECE2 ETS2 FGF10 GPR161 HAVCR1 ITPR1 KLHL5 LTBP2 MOAP1 MYBPC3 NECTIN2 PLCL2 RAPH1 RGS1 RGS10 RWDD2A SHE SNAP91 STRIP2 TCERG1L TCTN1 TIMELESS TNNC1
Column: ncomms11173-s3.xlsx-Suppl_Table2_customGeneSets_gmt-Unnamed_98
Caption: Supplementary Data 2Brain disorders gene sets and genes. Differentially expressed gene lists were mined from the indicated publication or PubMed identifier (PMID)

Genes (32): BHLHE40 BIN3 CAPG CCDC33 CEP126 CPEB1 DDX17 DNAJB14 EGFL6 FBXL16 FHOD3 GIT1 IL4R INA MUS81 NTRK2 PIGX PRNP PTPRK RHBDF2 RHOB RPRM SFRP1 SPNS3 STXBP1 TKTL2 TMEM51 TPPP TRPS1 VEGFB VGF ZNF25
Column: ncomms11173-s3.xlsx-Suppl_Table2_customGeneSets_gmt-Unnamed_99
Caption: Supplementary Data 2Brain disorders gene sets and genes. Differentially expressed gene lists were mined from the indicated publication or PubMed identifier (PMID)

Genes (30): ACTL6A ADARB1 ARF4 ARID3C BIRC2 CD300LD CKMT1A CMYA5 HJURP HSPA2 JUN KCNJ8 LRRC32 NRN1 OCLN OGFOD2 POM121 PPP2R2B RNASE2 RNASE4 SGIP1 SLC22A13 SLC25A25 SLC25A27 SYTL3 THBD TNFSF14 VAMP4 VARS1 ZNF121
Column: ncomms11173-s3.xlsx-Suppl_Table2_customGeneSets_gmt-Unnamed_100
Caption: Supplementary Data 2Brain disorders gene sets and genes. Differentially expressed gene lists were mined from the indicated publication or PubMed identifier (PMID)

Genes (31): ATAT1 BMP10 CACNA1A CNN2 CTSC EIF2B1 FCGRT GMEB2 ICOSLG IMMT IQCB1 LCN10 MON2 MTHFD2L MYO5A OSBPL3 PAK5 RAVER1 RBBP8NL REPS2 RNASET2 RND1 S100A10 SCN2B SCN7A SYNE2 SYT1 TIMM17A TM4SF1 TNFRSF25 ZSCAN9
Column: ncomms11173-s3.xlsx-Suppl_Table2_customGeneSets_gmt-Unnamed_101
Caption: Supplementary Data 2Brain disorders gene sets and genes. Differentially expressed gene lists were mined from the indicated publication or PubMed identifier (PMID)

Genes (31): AGMO ASS1 ATP5F1A BMPR1A C11orf21 CCDC125 CEP170 CYP2C9 DBH DHX34 ENTREP2 G3BP1 GRIA2 HERC6 KLF15 LRATD1 LYG2 MMADHC MYLIP NOCT OCIAD2 PLAG1 PTPRK RRAS RRS1 S100A10 S100A11 SAT1 SCN7A SLC17A7 SYNGR3
Column: ncomms11173-s3.xlsx-Suppl_Table2_customGeneSets_gmt-Unnamed_102
Caption: Supplementary Data 2Brain disorders gene sets and genes. Differentially expressed gene lists were mined from the indicated publication or PubMed identifier (PMID)

Genes (32): ADAMTS14 ATP5PF BRAP BTF3 CDCP1 CDKN1A CNN2 CNPY1 CPNE4 EIF5A2 FCGR2C FKBPL HBA2 HIBADH HTR1A ITGAL PPIL3 PRDM2 RBMS3 RELL2 RGS13 RND1 S100A6 S1PR4 SAP18 SEMA7A SERPINA3 SMARCD2 SYT12 TP53INP1 TRAPPC12 ZNF180
Column: ncomms11173-s3.xlsx-Suppl_Table2_customGeneSets_gmt-Unnamed_103
Caption: Supplementary Data 2Brain disorders gene sets and genes. Differentially expressed gene lists were mined from the indicated publication or PubMed identifier (PMID)

Genes (29): BNC2 BRCA1 BST2 CACNB2 CHRNB1 CSPP1 DCLK3 DPYSL2 EDN1 FBXO16 GALR3 GLIPR1 GPR61 IL13RA1 KLHDC7B LARP1B LRRC7 MOB3C MTMR4 PLN RELB RHOU S100A8 SERPING1 SRGAP3 STRA6 TAP1 ZFYVE26 ZNF526
Column: ncomms11173-s3.xlsx-Suppl_Table2_customGeneSets_gmt-Unnamed_104
Caption: Supplementary Data 2Brain disorders gene sets and genes. Differentially expressed gene lists were mined from the indicated publication or PubMed identifier (PMID)

Genes (31): AGTR1 ATP2B4 ATP6V0E1 BASP1 BRD1 CA12 CENPN DOCK1 ICAM1 IFITM2 IGSF1 IL32 ITGA9 KCNIP4 KREMEN1 KRTAP5-8 MSH3 OSBPL6 PLIN2 PPP2R2D RAB10 RXFP1 S100A9 SAR1B SERP1 SHC1 SLC39A6 ZBP1 ZFPM1 ZNF385B ZYX
Column: ncomms11173-s3.xlsx-Suppl_Table2_customGeneSets_gmt-Unnamed_105
Caption: Supplementary Data 2Brain disorders gene sets and genes. Differentially expressed gene lists were mined from the indicated publication or PubMed identifier (PMID)

Genes (29): ABLIM1 AKAP6 ANKRD42 ATPAF1 BRD2 C17orf75 CD163 COL11A1 CREBZF FBXO25 GGA1 HJURP HOMER3 IGF2BP2 JAM2 LRRC46 NIPSNAP1 NPRL2 PCP4 PHRF1 PRELP RGS1 SAMSN1 SERPINF1 SLC39A14 SLIT3 SULF2 TMEM141 ZDHHC11
Column: ncomms11173-s3.xlsx-Suppl_Table2_customGeneSets_gmt-Unnamed_106
Caption: Supplementary Data 2Brain disorders gene sets and genes. Differentially expressed gene lists were mined from the indicated publication or PubMed identifier (PMID)

Genes (27): ADAMTS9 AP2A1 ARSA BRD3 CDYL2 DCX DGKB EIF4H ERLIN2 FBXL17 GUF1 HERC4 MED16 MFSD6 NID2 NPTX1 PLA2G4A PLK2 PLXNA4 PTBP1 RHOBTB1 SCIN SLA SLCO4A1 USP25 WASF3 WDR6
Column: ncomms11173-s3.xlsx-Suppl_Table2_customGeneSets_gmt-Unnamed_107
Caption: Supplementary Data 2Brain disorders gene sets and genes. Differentially expressed gene lists were mined from the indicated publication or PubMed identifier (PMID)

Genes (27): ANXA9 BRD4 CD46 CFAP20 CLIC1 CSF1R CYP4X1 GPT GSTO1 MAP7D2 MAPK15 ME1 MPPED1 NCOA3 NEXMIF NFKB2 OR13A1 P3H1 PDE4D PLOD3 PPP4R1 PTBP1 RNF123 SELPLG SETBP1 SMAD6 TMEM120A
Column: ncomms11173-s3.xlsx-Suppl_Table2_customGeneSets_gmt-Unnamed_108
Caption: Supplementary Data 2Brain disorders gene sets and genes. Differentially expressed gene lists were mined from the indicated publication or PubMed identifier (PMID)

Genes (27): ABCC5 ADAMDEC1 ADAMTS1 ASB2 BMP1 BRPF1 CASP4 CLSTN1 DPP6 DUSP5 EGLN3 ENO2 FCN3 GALNT14 GNLY GPR12 GPRC5D HERPUD1 L3MBTL3 PARVG PCSK1 RNF150 RPN1 SERPINA1 SMTN STX12 UNC5B
Column: ncomms11173-s3.xlsx-Suppl_Table2_customGeneSets_gmt-Unnamed_109
Caption: Supplementary Data 2Brain disorders gene sets and genes. Differentially expressed gene lists were mined from the indicated publication or PubMed identifier (PMID)

Genes (25): ACTL6B ATG4D BBOX1 BCAT1 BRS3 CCNB2 CGNL1 CHN1 FPR2 GHITM GMPR KDM5A MYOZ3 PDCD7 PDLIM1 PIERCE2 PSD PSME2 PTPRO SERPINB1 SLCO4A1 SYT7 TRHR VAT1L WDR59
Column: ncomms11173-s3.xlsx-Suppl_Table2_customGeneSets_gmt-Unnamed_110
Caption: Supplementary Data 2Brain disorders gene sets and genes. Differentially expressed gene lists were mined from the indicated publication or PubMed identifier (PMID)

Genes (28): ACSL5 APBA2 BTG2 CDKN1A CFAP36 CHERP CTSC DNAJB14 DSCAM EPHA1 GH1 GSTK1 HBB IGF2R MEOX2 MYC ODF2 OSTF1 PLPPR4 PNISR PSEN2 RASGRP1 RNF19B SH3BP4 SLA SLC2A5 SLC2A6 SRGN
Column: ncomms11173-s3.xlsx-Suppl_Table2_customGeneSets_gmt-Unnamed_111
Caption: Supplementary Data 2Brain disorders gene sets and genes. Differentially expressed gene lists were mined from the indicated publication or PubMed identifier (PMID)

Genes (27): ABHD12 ALDH1A1 ANXA2 ASCL3 BTG3 CYBRD1 ENTREP2 FADS3 GLRA1 IGFLR1 KIFAP3 PIK3R6 RAB34 RASGRP4 RPS6KA6 SEMA5A SLC2A5 SLC8A2 SLCO3A1 TAGLN TAGLN3 TMEM178A TRIM37 VAT1L VAV2 VWA3B WFDC8
Column: ncomms11173-s3.xlsx-Suppl_Table2_customGeneSets_gmt-Unnamed_112
Caption: Supplementary Data 2Brain disorders gene sets and genes. Differentially expressed gene lists were mined from the indicated publication or PubMed identifier (PMID)

Genes (28): APOD BASP1 BICDL2 BTN3A3 CDKN2A CDO1 CPT1B FOXRED2 GABRB3 GALNT17 GFAP HLF ID3 KLK3 LAMC1 LINGO3 MRTFB NISCH NLGN1 NRGN OR5I1 PCGF5 SEMA4G SLC7A7 TAGLN2 TCHP TNFRSF1A TSPAN17
Column: ncomms11173-s3.xlsx-Suppl_Table2_customGeneSets_gmt-Unnamed_113
Caption: Supplementary Data 2Brain disorders gene sets and genes. Differentially expressed gene lists were mined from the indicated publication or PubMed identifier (PMID)

Genes (29): ADCY9 ANKDD1A AXIN2 BANK1 BDNF BST2 BTNL3 CCDC27 CSF1 GALNT5 GMFB H1-2 LACC1 MOB4 MYO3A NFE2L2 NPY PAG1 PRAF2 PTDSS1 RSAD2 RYK SLC25A12 SLCO2B1 SLCO4A1 SSX2IP TACR3 TAP1 TMEM43
Column: ncomms11173-s3.xlsx-Suppl_Table2_customGeneSets_gmt-Unnamed_114
Caption: Supplementary Data 2Brain disorders gene sets and genes. Differentially expressed gene lists were mined from the indicated publication or PubMed identifier (PMID)

Paper: PMC4821887 (part 2 of 8)
